Paper: PMC9112228
Source: Rummagene, which extracts columns of genes from supplementary tables. Genes are given as human symbols even where the study used another organism, and not in the table's order.

Column: Table5.xlsx-Supplementary_Table_5-Supplementary_Table_5_Detailed_list_of_copy_number_variations_and_their_genomic_content
Caption: Click here for additional data file
Genes (222): NES SOCS6 PLXNA4 BCL2 NFATC1 RAB25 ETV3L SERPINB5 OR2A14 SALL3 PTN TMEM140 LAMTOR2 RAB19 RTTN NUP205 SMIM21 OR2A25 ZNF236 WEE2 TMEM178B TRARG1 CLCN1 SLC66A2 TAS2R5 ZNF407 FAM131B PRSS58 RELCH CLEC2L SLC35B4 PARD6G LRRC71 HIPK2 TMEM139 UBN2 PIP NSD1 DOK6 SLC43A2 AKR1B15 CNDP1 C18orf63 KDSR PRSS1 MRPS33 MBP MTPN DIPK1C INSRR SSBP1 BRAF SLC25A44 BHLHA9 TNFRSF11A PITPNA CLEC5A ATP9B ZYX CASP2 EXOC4 TAS2R60 WDR91 TMEM79 CDH7 NTRK1 MGAM2 DENND2A LRGUK OR9A4 CCDC102B TIMM22 TRPV5 PMF1 TAS2R3 ARHGEF2 EPHA1 TTC24 CDH19 OR2A5 NETO1 CBLN2 MRPL24 TCAF1 NAXE HSBP1L1 TAS2R41 CTDP1 SSR2 ZC3HAV1L SLC37A3 PRSS37 CALD1 ARHGEF11 DENND11 BCAN UBQLN4 PTGR3 BGLAP SERPINB12 FAM180A PRSS2 IQGAP3 NXN CYB5A FBXO15 CHRM2 ZC3HAV1 ISG20L2 SIX2 NDUFB2 TMEM213 SH2D2A GLMP BPGM PIGN ADCK2 TSACC STRA8 DGKI PEAR1 GPATCH4 CTAGE8 TPK1 CYREN SCARF1 OR2F1 CTAGE6 EPHB6 TBXAS1 KLRG2 SERPINB13 AKR1B10 VPS4B YWHAE OR2A2 MKRN1 GALR1 TRIM24 TSHZ1 GSTK1 TMX3 CTAGE4 OR2F2 ETV3 CHCHD3 NOBOX CNDP2 TCAF2 SEMA4A KDM7A MGAM PMF1-BGLAP ATP6V0A4 SERPINB4 PARP12 DSEL HAPLN2 VHLL SERPINB3 OR2A12 TAS2R39 METTL25B SERPINB10 INPP5K OR6V1 LMNA ARHGEF5 ZCCHC2 ABR OR2A1 TXNL4A SOFU1 IFT56 HMSD CRABP2 CRK PHLPP1 SERPINB11 KCNG2 STMP1 AKR1B1 SERPINB8 SERPINB7 AGBL3 OR2A7 KEL SERPINB2 SVOPL TAS2R38 ARHGEF35 CD226 RHBG CREB3L2 CNOT4 OR6B1 TRPV6 FMC1-LUC7L2 MYO1C CTAGE15 SMG5 MEX3A TAS2R4 FMC1 TAS2R40 PRCC AGK RBFA PAQR6 OR2A42 HDGF TIMM21 ZNF516 LUC7L2 KIAA1549 MEF2D SLC13A4 AKR1D1 ADNP2 CCT3 OR10AC1 OR9A2

Column: Table5.xlsx-Supplementary_Table_5-Unnamed_1
Caption: Click here for additional data file
Genes (214): SMIM21 CLCN1 TSHZ1 AKR1B1 SVOPL SLC35B4 SCARF1 OR9A2 RAB19 PIP RHBG SOFU1 LUC7L2 RAB25 MRPL24 EPHB6 ZNF236 NETO1 ARHGEF35 TPK1 CDH19 TMEM140 PARD6G GPATCH4 NFATC1 ABR TAS2R38 PRCC ADNP2 MEX3A MGAM2 PRSS2 CNDP1 GALR1 SMG5 TAS2R4 TBXAS1 WEE2 CTAGE6 UBQLN4 TAS2R41 OR2A2 ATP9B KCNG2 NTRK1 SLC43A2 LRRC71 CNDP2 OR2A5 SLC37A3 TMX3 AGK NOBOX SERPINB5 PHLPP1 AKR1D1 KLRG2 TRARG1 RBFA SSR2 TCAF1 HAPLN2 FAM180A CLEC2L MYO1C PRSS1 ARHGEF5 DGKI SOCS6 SEMA4A ZYX KIAA1549 ATP6V0A4 ZNF407 MGAM TXNL4A NES ARHGEF2 OR2F1 PMF1 RTTN CYB5A INSRR KDSR SALL3 ETV3L OR6B1 SERPINB4 AKR1B10 HMSD BCAN FMC1-LUC7L2 CHRM2 ZCCHC2 LMNA SLC25A44 SERPINB12 PIGN GLMP HDGF METTL25B AKR1B15 SERPINB7 GSTK1 STMP1 HIPK2 DSEL TAS2R60 WDR91 ARHGEF11 TAS2R39 LRGUK PITPNA TRIM24 DOK6 OR2A7 TIMM22 CCT3 PARP12 ADCK2 SSBP1 CCDC102B SERPINB13 SH2D2A KDM7A PRSS58 NXN ZC3HAV1L TIMM21 PAQR6 FMC1 PMF1-BGLAP DENND2A SERPINB10 CRK SERPINB3 TNFRSF11A MBP MRPS33 PLXNA4 YWHAE STRA8 TMEM178B CDH7 TRPV5 SIX2 PTGR3 HSBP1L1 BGLAP IQGAP3 INPP5K VPS4B CNOT4 TMEM213 EXOC4 PEAR1 ISG20L2 OR9A4 PRSS37 AGBL3 DENND11 TAS2R3 BHLHA9 OR2A14 CTAGE15 UBN2 BPGM CD226 TMEM139 TTC24 CHCHD3 OR2A42 ZNF516 IFT56 TAS2R40 ZC3HAV1 OR2F2 NUP205 CASP2 SLC13A4 CYREN BRAF MTPN TAS2R5 NAXE OR2A1 SERPINB2 CLEC5A OR6V1 OR2A25 TRPV6 SLC66A2 FBXO15 MEF2D TMEM79 VHLL PTN KEL TSACC C18orf63 OR2A12 SERPINB11 ETV3 DIPK1C CREB3L2 LAMTOR2 SERPINB8 RELCH TCAF2 FAM131B CALD1 CBLN2 EPHA1 BCL2
